Gene lists read by software from the paper's tables and supplementary files (Rummagene). Names were converted to human gene symbols, whatever the organism studied; row order is not kept.

Genes (2227): AGTRAP FOXJ1 PRR7 FKBP7 IL6ST MFGE8 TPPP SFXN3 PAPLN FABP7 RFLNB TNFRSF25 HEY2 CECR2 ZEB1 SLC1A3 CFAP184 IL17RB MAP6 NINJ1 RAB6B XKR8 ALDH2 KDM5B NTN1 EBF3 DCN RAB31 GSTM1 RNF24 PTX3 CD302 DAAM1 LSP1 CIB2 SPTLC3 CPNE1 DUSP9 TSPAN11 FAM124A PDGFB CRACR2B HAUS4 CTNND2 DPYSL2 FANCA NFATC2 AGAP2 PLCD4 TMEM38A SLC25A33 PLEKHO2 SORD ASPNAT SNAP25 NIP7 EMILIN1 ASCL1 LRIG3 EVA1B CCDC149 GAREM2 SAMD10 PAQR6 TES SHANK1 ROBO2 PNMA1 PLAC9 CPNE8 FOXL2NB TMEM271 CTDSPL DENND2A LRRC7 MUC1 PNPLA3 LZTS3 IL17RD TMEM214 SP9 OCIAD2 SNTB1 MYO1D KIAA1549 TRIM71 CCSAP GRM3 ZNF680 DBNDD2 KIF20A ONECUT2 NRIP2 WDR83OS CADPS PLD6 LRRC75A GABRD BEGAIN NLRP1 TNK2 BCR SPRYD4 BZW2 EPHA2 SLCO2A1 FOXQ1 DYNC2I2 GBE1 MAOB ICAM5 TSPAN7 DRAXIN LPIN2 CSRP1 HEBP2 RNASE1 PLAAT1 PSAT1 SEZ6L ALDH1A3 NCOA1 SREBF1 SCN4B DKK2 EPHB1 MMP17 CNTN3 INPP5K CTSK AKT3 AOC3 SAV1 TRIM38 PRDM12 CEP57 BMERB1 TMEM240 MRAS SPX ANKH C1R ADGRB2 PLEKHA4 FADS2 ANO1 ITPKA MTARC1 RAB40B HAP1 SYT7 ACHE RAP2A PRSS23 PHF10 ABI2 IMPA2 CABP1 GIMAP4 FOXL2 NT5M HOXA5 FAAH PYCARD LTB4R PSTPIP2 SLC6A1 MLX AFDN HTR2A BNIP3 LYNX1 SEC24D SULT1A1 LPAR4 EIF1AY PIK3R2 NIPAL3 SDK1 BMP7 EPB41L2 ENG TANC2 ADAMTS19 GLYCTK TRMT9B NRG3 ATF3 TTC31 MAPK8IP2 PTF1A DOCK9 MEGF11 HID1 COBLL1 SLC25A12 PCDH15 KCNH3 TOE1 FLI1 ZMAT1 ADAT1 ASS1 BCAT2 ST6GALNAC5 MAP3K12 GSDME KIF9 CPEB2 PDE8B DCLK1 ZNF292 E2F4 DHCR24 COL8A2 DPT SREBF2 SPTBN2 PLTP CYTL1 TEDC2 LAMA1 RRM2B SLC39A4 SERP2 BEAN1 FAM167A CFAP96 MORC4 LYAR CRIP3 FLVCR2 COL9A1 EMID1 MSMO1 TENM2 COL1A2 SOX8 KCNC3 NHERF1 ACBD5 ARL6IP5 SRPRA SHANK2 FAM169A MTMR11 TFRC GAD1 HSD17B11 ZHX3 CAVIN3 GPHN RGS2 RASSF10 ETHE1 WDR47 HOXB7 PLCH1 LTBR RFTN2 ANXA2 ASL ZIC2 SIX2 GLIS3 PPM1H RAC2 MLC1 CORO1C REC8 RPRM GXYLT1 ZBTB46 TEAD2 KIF1A FAM135A HEPACAM RAB13 PPM1L RHPN2 SRI SRSF6 CAMSAP3 FSCN2 FRRS1 FIBCD1 APLP2 HOXB6 EMX2 FUNDC2 SAMD5 MFAP4 NID1 ABI3BP MYD88 C14orf119 BIK KLF15 S100A13 RNF207 PLEKHH1 TFB1M LMNA RAI2 RASL11B COLEC12 GRINA SH3D19 TMEM35A OLFML2B FAM184A TRPM4 PYGO1 MMP19 GRID2 KIAA0408 CNMD RCAN3 PHLDA3 NRCAM WNT9A EPB41L4B TRAF5 C21orf91 DYNLRB2 RASSF9 TRIM24 ANGPTL2 MARK1 KCNN2 SYT1 SLC35F1 PRCP EAF2 TBC1D30 MYCN PGAM1 CLMP THEM6 HSD11B2 TRIP6 MECOM CHRNA4 SOX7 CABP7 THOC6 NR1D1 PTCHD1 DNAJC6 PLA2G4A MVD SLC47A1 DMBX1 ABCA1 WDR86 F11R MROH6 CDKN1A SESN2 PCDHGC4 NCALD SPACA9 P3H4 GRIK1 CD52 DOCK10 MTSS1 ACVR1 LMO3 COL3A1 CRMP1 STOM MKRN3 LRP2 HOXB8 ADGRA3 MYL12A PFKFB3 APOBEC3D GPR132 CBLN4 CCDC40 SLC1A4 SOX3 CXXC4 ISM1 NAP1L3 TMEM45A PAX3 SLC29A4 RELN TMEM100 FOXP4 MCM3 PACC1 EEF1B2 STK3 ICAM2 LMCD1 SPATA13 DNAJC5G CNN2 COBL ZSCAN1 STC1 TACC2 IRF7 SBK1 MAST3 PIGX FMOD FKRP STMN1 SHISA7 PCDHB9 CACNA1B INSIG1 CYP51A1 SLC38A3 NAPRT COLGALT2 NPDC1 MXRA8 NPAS2 NAB2 SCHIP1 EN2 HAUS7 KLHL2 SYT9 COL5A2 TNFRSF12A APOBEC3F NPY GALNT16 DIO3 PPP1R1B IFI30 LPL EVA1C B4GALNT4 MYH9 C1QTNF1 PTN AHCYL2 IGSF3 RFX4 P3H1 SHF METRN CMBL BTN3A1 NANS ADGRV1 GPC6 EPHA5 CDH5 EMX1 ARNT2 TMEM145 RBFOX2 JAM3 HLTF TGS1 RCC1 SLC7A2 NTRK2 GLT8D2 WWP2 ZDHHC14 CXCR4 DEPP1 E2F5 ANOS1 AGPAT5 CLSTN3 BEND7 LMX1B SFI1 HES2 PLAUR PPP1CB THY1 HBQ1 SP100 FBN2 CFH VCL SUSD4 BEX2 PTPRZ1 TOX3 MAPRE3 GALNT14 GSK3B AQP1 BSG TAFA5 CYB561A3 TNN UST TPBGL INPP5D GLUL ARHGEF9 CC2D2A HOXA2 HOXD10 GABRB3 PXYLP1 FCGR2A SHROOM4 CPED1 CLK1 PAPSS2 FADS1 CELSR1 WHRN PALS2 MASP1 ADAMTS3 H2BC12 EFCC1 WNK2 LCA5 ACTA2 C9orf72 HLA-DRB1 DPYSL5 PCDH10 AGPAT3 SLC39A13 RAB39B TMEM138 SLC49A4 MAP2 TVP23C KLHL25 BLMH PHACTR1 REEP1 IFRD2 HOXB3 SLC25A4 RAB34 LRRC4B OLFM1 ASPN TMEM216 SLCO4A1 COL1A1 HOXD8 ICOSLG STAT5A RAMP1 AFMID PIGP PRRT4 PLPPR3 ARID5B ALDH4A1 GGT7 FUT8 CYFIP2 C19orf81 RBM38 ZCCHC12 MATN2 PPP2R5B PARM1 PTPRT MLXIPL FBLN1 B3GALT1 AMH HES4 PRMT8 IGFBP6 CX3CL1 PRSS12 TNIK MESP1 SLC35D1 PRR5 PGBD5 EFS EMCN CYB561 PLOD1 FZD4 ETV4 SLIT3 MDN1 CYP46A1 LRCOL1 ENC1 HSF4 GABBR2 KIF5C PHLDB1 LRP8 HOXA7 FLII TLX1 IFT81 CHDH MAPK8IP1 SPOCK2 RSU1 LRRC73 DZIP1L CTDSP1 RAB11FIP3 CLCN5 CDRT4 HIGD1A CHRM3 ARRDC2 RPS6KA1 BICDL2 KNDC1 PTHLH BBC3 ENAH LRRC10B GIMAP5 PCOLCE LGI1 SLC22A31 CELSR2 ROBO3 HRH3 FAM81B CLDN5 C19orf25 OAF PMM2 MEF2C ASRGL1 PCBP4 SYNGR1 EIF4EBP3 PPDPF CA13 AVIL ABHD12 TUB ABHD14A NFIB NKX6-2 DNASE1L1 TFAP2C RPP25 HS3ST2 DLGAP5 CACYBP PROCR INTS8 DAG1 UBA7 MAEL NREP AGER ZFYVE19 ITIH5 PLXNA2 RAB18 NR2F1 ANKRD40 MPP3 GRIN2D DKK3 DIPK1C FAM174C APOC1 HOXB4 ATP8B2 LRP10 BICDL1 CYGB INSYN2A AFAP1L2 CHRAC1 CTSH PERP CLEC3B GRIA1 ITGB5 GLB1L2 TRIM47 KCNIP1 ABR MYL3 VAT1 HOXC12 UGT8 SIX4 ABCA3 TCIRG1 GRIN3B LIPG PPP1R1A THBS1 FKBP10 NRXN3 MMD MAMLD1 SNCB UTF1 GSX1 ABLIM2 FKBP1B SLC38A5 WIPF1 NCAN BAIAP3 PIGZ NEIL1 IRX1 TAGLN2 HES6 ZBTB42 CACNG4 KCNC4 CHL1 CLSTN2 SEC11C RASL10A DPEP1 ZFY MSI1 KIF18B TXNDC5 ITGB7 FOLH1 POU3F2 SRRM3 RRAGD RHPN1 VKORC1 GRIA3 TRIP10 TM7SF2 GALNT11 SLC16A14 EDN1 MAP3K8 GAREM1 TMEM106A INKA2 RUNDC3A DPP7 ZNF560 TMEM59L SRPRB ASTN1 SMAD6 ABRACL DHRS1 B4GALT6 MAPK12 PHAF1 HTRA1 TENT5A TUBB2B KCNQ2 NTSR1 SYT11 CELF2 ZDHHC9 HOXC9 SCD LYPD1 CLMB CCNYL1 PKN2 LHX4 GPSM3 WNK4 TMEM108 ADAMTS10 ATP2B2 EIF2AK4 NNAT TCOF1 COL15A1 TRIM65 ITGA6 LIN7A ALG3 TSPAN2 LDLRAD4 TMEM221 ADCY5 HOXC11 MN1 ARHGAP5 OLIG2 BET1L FRMPD3 MIF EVA1A LHX2 GAP43 CORO2B TCEAL2 SQLE SNTG1 JAZF1 PCDH1 C1orf122 NEDD4 MRE11 ZIC5 ZCCHC3 KLHL42 OSR1 JPH3 CEP170 SFRP1 RAB9A HEY1 GIMAP8 TRIM36 SARDH MSN TRABD2A PLK2 IQGAP3 TTYH1 ZDHHC23 LIN7B SLC35D2 BTG3 ACKR3 NLGN2 TNFRSF19 FNBP1L PLEKHG4 CYBA AP5B1 AK5 ID3 KCNA6 PFKP UCHL1 FOXO6 SLC19A3 PDE2A TMEM200C DDX25 ADRA2A ARHGEF4 PEA15 UTY GMPR NFKBIZ DNAJB2 PKIA CENPV TMCC2 ENHO HOXB5 SLC10A4 TGFBR2 FIBIN C6orf118 SELENOM EFEMP2 LOC730098 SNAP91 CFAP90 BICC1 BST2 B3GAT2 APOBEC3G KCND3 GYPC HAND2 PCDH18 NEUROG2 TLL2 DDX3Y RWDD3 CPLX2 PPM1J FBLN5 ARHGEF17 SPIRE2 DENND6B CSPG5 DDR1 LRRC61 NANOS1 HOXD3 CDK2AP1 ALDH5A1 RBP7 HOXB9 AMER2 NPAS1 SH3BGRL2 EPB41 HOXA13 F2R PARP8 RAB9B CAMK2N2 LRRN2 HSPA2 SOWAHA FURIN HOXA6 DAB2 ILDR2 GBX2 TRIM9 CDK17 SHISA6 TMEM74B SCAMP1 HOXD9 MMP25 MLF1 VASN CHD7 PCLAF GPR173 ITM2C PNMA2 PAQR8 RGS12 IRX5 GJA4 SYBU AGRN SLC35F2 STMN3 SH3GL3 C8orf82 SYNPO MBOAT1 CD47 CAMK2B GCA ASCL2 PAK5 CTXN1 HECW1 TP73 AMPD2 RAP1GDS1 CHSY3 MOB3C TNFRSF1A TRIOBP NET1 OLFML1 TGFB1I1 CDH10 PRRX2 GCDH PDZRN4 TRIM21 TRIM2 PFN2 SPOCK1 TMEM35B SLC1A2 SLC6A6 SERPINE2 ITFG2 CEP152 FAM167B DYRK3 IGFBPL1 ALG12 STK11 NUP93 KLF5 CTSV TMIGD3 TRIM54 ITPK1 SNAI2 GABBR1 PM20D2 ZHX1 ELK3 NHLRC4 LMNTD2 RAB33A TMEM151A TIMP3 RCN1 BCAN LRRC8B POU3F3 APOC2 ENO2 NHSL1 GLG1 REXO2 MICA ATP6V0E2 DENND5B FGFRL1 PDZD4 EYA4 SORBS1 PDK4 PPFIBP2 KCNE1 GNG4 SLC25A42 FHIP1B GCNT2 SLC25A18 AHI1 ARMCX6 HABP4 NABP1 PSD ADAM15 POU2AF3 ZSCAN2 TBX15 PITPNA GLDC SORCS2 PRXL2A COL8A1 C7 VTA1 BAK1 HSPA12A SPRN HNRNPA1L3 PDCL3 ADGRL1 EHD2 GBP3 MEOX2 PITPNM1 C15orf61 KCNJ4 MME EFNA4 PEG10 PRNP CACNA1E HSPBAP1 TKT ATP1A2 MGST1 POLD1 KIRREL2 ENTPD2 HHIP EPDR1 RIMS4 ATP10D CHPT1 LINGO2 HS6ST1 HGFAC ABAT MAOA HES5 TUBA4A SHC2 GPX8 C1QL1 MAN1C1 GNAO1 DHCR7 RNF43 BRINP3 RIMKLA ARPC1B FAM221A FRRS1L RBP1 PCP4 TLNRD1 DOC2B MACROH2A2 FASN ATRNL1 NKX2-2 MLLT11 ELOVL2 IQGAP1 CBX6 VIPR2 HINT3 F12 FAS SLC25A29 MYO15B CIAO2A ARK2C NUDT14 AZU1 FES CLIP2 FLRT1 KCNG1 NTS NKD2 CCS FBXL16 FHL1 PDLIM3 TTYH2 NKAIN4 BGN TBX18 FXYD6 HOXC10 CDCA8 GTPBP2 LRRTM1 HMGCR BCAS4 CBS HLA-DQB1 SYNE2 BTBD19 FAM13C SLC4A11 MDH1B THRA PPP1R3C MMD2 SERINC5 DIPK1A ENTPD4 AK3 CNPY1 SVEP1 DNER CBFA2T3 PXK VEGFC LTA4H CSMD1 H6PD NID2 ITSN2 PARVA RAMP3 PCGF5 EPB41L5 ARHGAP12 SLC25A24 SCARB1 ARSL MICB TGIF1 CCDC34 GAS7 ACSF2 CYS1 SMARCD2 ATF5 CD44 ENPP2 CAP2 FAM131A CHRNE SUN2 PAX6 CDR2 CPXM1 HLA-DRA LRRC3B BMP3 SPINK8 WNT4 PCK2 PTPMT1 LDLR BIN1 TMEM170B GOLM1 HAS3 SUGT1 TACC3 TYRO3 ZIC3 FAM219A AMPH IPO4 FOSB CALCRL SGTA PTGER2 IL17D PLEKHG5 B4GAT1 ADGRE5 RIC3 GSG1L PXDNL SMPD3 PPFIA4 TUBB6 HOXD11 MYLK KIAA1549L ANO8 TMEM119 B3GAT1 ENTPD7 MPDZ PIK3R3 TF RHOG PARD6A MARVELD1 CIMAP3 TUBB2A NTF3 SULT4A1 OTUD7A VWA5B2 COL6A3 FBXO41 ALDH3A2 LRRC26 ERC2 TCF24 PLXNC1 GNAZ FGF3 NDRG4 USP46 APLP1 SERPINH1 CHRD MID1IP1 ID4 CALHM2 ENTPD3 PBX2 ODAD2 FAM78A DNM1 FRMD6 CDK5R2 YIPF2 PCSK1N NFATC4 ST8SIA1 INPP5F CCN3 FYN JAKMIP1 SDHD KCNK12 SCARA3 OPTN S100A4 TLE2 SCD5 TEX9 CDH22 KDELR2 MAGT1 MBIP LINGO1 IL32 EEPD1 PCBP3 PAPOLG SMTN TUBA1A DLX5 SPSB4 UNC13D ENPP1 NSMF HOXC13 GPER1 CD38 FZD3 ABCG2 SYT2 TK1 ZIC1 GPR37 STMN2 DEPDC1B SHH SYT4 HK1 LRP4 NECAP2 NR4A3 ASF1B LFNG WDR12 ZSCAN9 GYG1 PREX1 LOX RAB36 SNCA GATM RECQL4 HIGD1B COL6A2 PHETA2 POLR3G ZDHHC22 ZBTB18 RTN4 FBN1 EEF1A2 NADK2 RTKN PHYHIPL RGS5 SFMBT2 RASSF2 ZNF219 PLD1 IL13RA1 LAMP5 F2RL1 RHBDL3 DISP3 TPRN PRDM8 MCUB PTPRD GPC1 ARHGEF19 GSN WDR17 CLCN3 NOTCH1 CCDC88C MIMS2 TIPE3 INTU MMP9 TEPSIN EXOSC5 MBLAC2 UBTD1 MSRB3 SYNDIG1 PHLDB2 SHC3 SOX13 TROAP SMIM32 POSTN KCTD13 ICA1L SLC18A2 PLXNA1 SCOC IFIT5 RMI2 RGS10 PRR16 COL6A1 TRIM67 DNAJB5 RADX RFX3 CHD5 KAZN TMBIM1 INSYN1 ABCA5 HSD17B12 ATP1B2 PLPP4 FAM171A2 RPRML SMIM10L2A FLRT2 GPT2 AKAP7 COL4A5 ASTN2 ZFP36L1 BET1 TFEB GSTZ1 RAC3 PID1 POLR1H RASGEF1C ACTN2 TMOD1 HMGCS1 PNMA8B NME3 RASGEF1A FOXF2 ABCG1 PIDD1 ANO4 SEC31A LSS PCDHB10 PCDHGC5 PIP4K2C MAPK11 GUCY1B1 MFSD2A STK17B GRIP2 WIPF3 SLAIN1 SPRY4 DUSP8 YWHAG FST CADM1 PYGB SOWAHC NELL2 LAMB2 DENND4C EFCAB7 CIPC COMP CACNB3 CYP26B1 SYT12 BEX4 GALM NPFF ADRA2C RNF212 CAV1 ZMAT4 COCH ZFHX4 CNNM3 SPATA18 NFATC2IP SSX2IP METTL1 VSTM2L IDI1 CSMD2 KDM5D SCARB2 MAD2L2 CRTAC1 IL33 PIAS3 C1orf115 CCDC85C SALL2 ANKS1B CPLX1 SAMHD1 ZNF536 PDPN CARHSP1 ATP2B3 TBC1D4 SPNS2 PROM1 PPEF1 INA HS3ST4 MAP1B SCG3 DBNDD1 ELAVL3 FGF12 TNS1 SPIN4 TRMT112 VWCE BMPR1B NPAS3 FGFBP3 FAP PLPP2 PSD3 SNTA1 NCKAP5L PAX1 MT3 LY6H SRSF12 NOXA1 TMTC1 MAP6D1 SEPTIN8 SRGAP3 CANT1 SOX1 NAT16 SNN MGAT5B SLC45A4 SERTAD3 FEZ1 CLIC1 SF3B3 PPP1R16A ZFYVE28 PLCG2 PPIL6 VSTM2B SLC24A3 SLFN11 MBNL1 HS3ST3A1 PPFIBP1 GRN SORBS3 SEPTIN3 NAT14 ELAPOR2 FBLIM1 PSEN2 WSCD1 GFPT2 BMPR2 CRYL1 KCNH2 CERS4 STK32C EEF1AKMT3 BCL2 CDC42EP5 RHOJ APBA2 SYNJ2BP SHKBP1 BSCL2 DPYD CSGALNACT1 SLC7A1 REEP2 FAM131B NDEL1 GYS1 MCRIP2 FSD1L HSPA4L DNAH11 APP SULF1 JAKMIP2 GDF1 GLMP EXOG RNF125 SPTSSA IQGAP2 HDAC10 SGCB MSI2 LRRN1 GRWD1 DCLK2 TMEM178B ARHGEF37 TNFSF9 ANKRD6 STX1A C1orf94 NPR1 SKAP2 PTPRF GABRE SLC6A12 INSM1 AKR1C3 STK39 CAMKK1 SVIP VCAM1 GAS6 SLC25A23 CYYR1 CNTFR TMEM255A CFAP65 UBD CXXC5 CBARP ANKRD18A RIT2 MYRIP C1RL CDH4 RADIL CTDSP2 RPS4Y1 PODXL2 A1BG MYADM RAB29 NKIRAS1 LDB2 SC5D F3 GRB14 TAMALIN MAP2K1 PCDH8 GABRA5 RIOK1 CRACD EPHA3 EML1 DNAH9 CHEK1 ADAM23 NDST3 PNMA8A ABCD3 MAPRE2 CDK5R1 NOTUM SLCO2B1 PAPSS1 CCDC13 ARL15 LGALS1 SYT17 NDNF ALKAL2 SOX2 FN1 MAN1A1 SGK1 TINAGL1 WWC1 OLFM2 GPRIN1 ZNF202 DTX1 FAM153A DDOST CFAP126 ADAM19 POLB ENTREP1 SPP1 SRPK2 SGCE EPB41L4A PDLIM1 RBM7 DHX15 AP1G2 GFAP NAAA MX2 MGP NEIL2 RALGPS1 HDHD3 TENT5C FREM2 GRIN1 CRLF1 SCRN1 ATP6V1G2 KIF21A HOXA4 IGSF21 FOXM1 METAP1 GPR153 PRICKLE2 OSBPL1A PIERCE1 WLS JAG2 HLA-DPA1 WSB2 LRRK1 HACD3 PTPRM NELL1 PRKAR1B ERICH2 QARS1 RERGL BEND4 VPS37D NCS1 CRB1 LTBP4 CREB3L4 TDG LAMC1 SYNPR MEGF10 MARCHF1 RNF208 VAV2 SLC43A2 SLC22A4 TMEM25 RAI14 GGACT S100A6 SPATA20 FAM135B PAQR4 CASP4 TNIP2 TFPI RBFOX3 EDNRA ECM2 PCNX2 CDC26 CADM4 TUBB3 KCNQ3 FAM114A1 DIRAS1 MCC CXCL14 NACC2 PAAF1 HOPX PLSCR3 DNAJC22 FAM111A LRRC20 IQSEC1 ACOT7 ATL1 OGN HSD3B7 FBXO2 USP43 HTR2C CNIH2 GDF6 DPY19L1 ATP8B1 RGMA TIAM1 EME2 STING1 TBX2 LAPTM4A CPE CACNA1D DNALI1 BOK FUT4 BAZ2B ETNPPL ACAT1 GSDMD TMEM51 GMDS ARMCX3 PPP2R2B PLEKHB1 RPS10-NUDT3 ZNF266 CDC42EP1 NR4A2 EFHD1 PHKA1 FAM199X APLN ITGA5 GADD45A HLA-DPB1 ARC GPX3 AHR CKB ARSD AKT1S1 NTN4 RYR2 GCSH TDRKH CHRNA3 LYZ KLC1 FBXO44 DDAH1 GPRC5B TCERG1L CPPED1 SEMA3G OBSCN PCDHB11 RARB KANK2 MAP1LC3B DYNLT2B CDK3 SLC7A11 STUM SLC41A1 SP5 ST3GAL1 BEX1 KAT2B CCNO DGKE LGALS8 MACIR DMD C6orf52 CBLN1 NKAIN1 CPNE2 HES3 RUNX2 SLC7A8 GPM6A TMEM109 SIMC1 SHC1 ADI1 CRIP2 DBI CFAP276 ECHDC2 FAM222A COL9A2 GAS2L1 ZNRF3 AQP4 LMO1 CASZ1 SYT6 ELMOD1 RYR3 SIPA1L1 GADD45G KIFC2 PCDH17 ADAP1 PLD2 NUDT16 DDX10 ADGRA1 KLF2 P2RX2 ZBTB47 ABCA2 ADCY8 NLGN3 OLIG1 APOL3 CLU ADCY4 S100B ROPN1L KIF26B SEC61A2 AJAP1 RIPOR2 DDX11 COL16A1 LXN TGDS FCGRT SLC16A4 TMEM98 RCN3 AKR1A1 KIF1B LSAMP DPP6 NGEF CCDC69 ETS1 MTSS2 ZDHHC3 LAMA5 CYP2D6 FNBP1 GKAP1 C1QL4 SCAMP5 FDPS PRR15 PON2 KCNG2 ADCYAP1R1 TRANK1 TIMP1 ANXA1 ENTREP3 ANXA7 B4GALT1 APLNR LNX2 FOXO3B IGSF11 HAPLN2 RAB3IP CCDC77 GRIK3 BPNT2 C2orf72 ADCY2 CDC42EP3 TRPC1 ST8SIA5 KHDRBS2 CMPK1 AMMECR1 PRPH C1S PLCE1 DPYSL4 B4GALT3 HOXA10 SLC16A2 NDRG2 TRAF3 CDHR3 PIK3IP1 USP9Y SPARCL1 SLC10A3 TNFAIP8 RHOC KCNC1 WNT6 EZR STC2 WDR46 CYP1B1 HOXC8 GRIN2C SDC3 PCDHGC3 SPAG8 LGR4 TNFRSF14 C11orf24 BCAR3 UNC5A SLC39A6 GPSM2 IFITM3 CREB3L2 LAMA4 RPL22L1 CDH23 CLDN15 MDM2 NAGLU WASF3 HAGHL ERAP1 TMC4 FUCA1 OSR2 MVP NIM1K GNG7 SLC1A5 CERS1 EBF1 PCGF1 HEBP1 MEGF6 PAX9 ZNF785 SLC7A10 STAT6 NEBL GALNTL6 ITGB8 ADD2 PPP2CB PHLDB3 STAC2 SERINC2 NMT1 ATP1A1 KIF22 TOM1L1 SYT3 MCM5 POLR1C EPHB4 VRK2 KCNA1 CLBA1 ACRBP EPHB6 CHKA SORCS3 PTPN18 SLC38A11 ARHGDIB PDGFD POGLUT2 ANXA4 DPP10 ADAMTS8 ESYT1 OMG AIFM2 RBFOX1 PITX2 TDRD7 MBNL3 SALL3 C4orf46 PAX7 CALB1 C3 CDC42EP4 SEMA6D HOXA11 AP3B2 TRAK2 CLK2 SYN2 SEMA3F PAK1 HIP1R GASK1B UBASH3B PKIB NIPSNAP1 IMPDH2 WIPI1 HOXD4 ST3GAL5 WNT7B CLSPN SLC38A1 PLS3 NIPA1 RNF11 SELENOP GALR1 TSC22D3 PALM NPY1R S100A11 METAP1D GLCCI1 SLC7A5 FAM20A ACAP2 SOD3 DCTN4 SVIL FNDC4 ACE SLC35D3 CBLN2 SOX5 UACA EFNA3 NCAM1 DSE AGTPBP1 ZIC4 AGBL5 RASGRF1 TMEM132B SNAP23 ABCA7 NTM LGALS3 POLE2 ZDHHC11B ADAMTSL1 NDP HOXA3 COL13A1 TTC9 TTC38 HOXC4 SLC38A7 SLC24A4 AHNAK2 ELAVL2 CNIH3 SAP25 SEC11A CNPY4 MATCAP2 RARG GPRASP1 THSD7A RPS6KA4 CRIP1 GPM6B HLX HOXC5 NME5 ACTG1 SLC4A4 ACBD6 ABCC8 LIMA1 FGL2 JUP SLC18B1 DLX6 RTN4RL2 CA10 ZMYND11 IDNK HS6ST2 SLC5A6 MAPT GYG2 CAMSAP1 PIM2 ACOX2 GALNT13 NOVA2 RGS20 RFX7 MXRA5 RFX2 CANX SNRPB TBC1D10A TUBA1C ESPN C14orf132 LYPD6 HOXA1 ETNK2 HLF B4GALNT1 HMGN3 LEPR RAP1GAP AK4 PLD5 DPAGT1 TMEM132C HYDIN PLVAP HIPK2 NICOL1 TMEM204 PAH DNMT3A HELLS CCDC80 BCL2L12 HCLS1 HOXA9 NOTCH4 TNFAIP2 XAF1 FN3K NODAL ACSS1 HOXB2 CLCN2 CASP7 C17orf67 DGKG CLDN1 PTPRN2 MFAP2 ZDHHC8 NPTXR FUNDC1 MTHFS SPIRE1 PRR36 DYSF GRIN2A STON2 STOX2 FHIT BRSK2 MMRN2 HOXC6 SEMA7A SAMTOR CRTAP NECTIN3 SOX21 RBM24 C2CD2 CD70 TMTC4 ZNF676 HCN2 KCNK10 GSTM3 SGTB KIF3A TMEM39A ELN EFR3B RNF182 BDH2 DEPTOR TLCD1 VGF GRIA2 NLGN4X PGM5 B2M G6PD OSBPL9 IFITM2 RTN3 KISS1R EMP1 FMN2
Column: CJP2-8-217-s007.xlsx-Sign_Genes_P0_05_F1_5_I5-Significant_Differential_Expressed_Genes_DEG_between_the_two_conditions_BCOR-ITD_sarcomas_versus_CNS_BCOR-ITD
Caption: to be enriched in neurons, astrocytes, and oligodendrocytes (Figure 5 and supplementary material, Table **S7**)  Table S6. Analysis of the DEGs between BCOR‐ITD sarcomas and CNS BCOR‐ITD  Click here for additional data file

Genes (2221): IDNK TRIM65 MCUB APOBEC3G ELK3 LRRC61 PLXNA1 PPEF1 SHISA6 DHRS1 TUBA1A CLMB MAD2L2 OBSCN GPM6B GLDC RARB DUSP8 DPP10 PAPSS1 SCARB2 SNTB1 HMGCR PIK3R3 ADCY4 UGT8 CTDSP2 AZU1 ELAPOR2 RAB31 SYN2 TACC3 UCHL1 PTPRF FOSB SLC22A4 NR4A3 F11R CD302 PGAM1 MLF1 PFKP TYRO3 CABP1 NIPSNAP1 ZHX3 C19orf81 INTS8 FKBP10 CAP2 H2BC12 GRIA2 P2RX2 HOXA4 PEA15 ITGA6 PKIA STK17B B4GALNT1 NEBL ZSCAN2 KANK2 HOXA13 THRA SLC6A12 CDK5R1 CCNYL1 ASCL1 PAX6 BEAN1 TTC38 FAM184A PPP1R3C PLXNA2 B3GAT2 RNASE1 MAN1C1 RCN3 ADAMTS10 ETNK2 GPC1 CERS1 PCDH8 ETV4 CHD7 GNAZ ADAMTS19 E2F5 XAF1 TGDS HEPACAM SOX7 GLCCI1 F3 SMTN ABI3BP DNM1 TRPM4 ALDH4A1 CARHSP1 ANO4 PLEKHO2 IGFBPL1 RIMS4 TRIOBP MID1IP1 LRRK1 CPXM1 DNALI1 DKK3 NCAN DCN PRSS12 OLFML1 MACIR TCIRG1 NTN1 TMEM35A CASP4 PTGER2 RNF11 GLMP PAX9 STMN2 ICAM5 SAMD10 LRCOL1 STAC2 GTPBP2 AKAP7 PIGZ GDF1 CD38 PPP2CB C2orf72 PAX7 ELAVL3 AHI1 RAB36 SLC43A2 BICDL2 IGSF11 HOXB6 HOXC11 PXDNL RTN3 FMOD PDGFD MAPK12 EEF1A2 TFPI ARPC1B CCDC80 CELF2 CACNA1D SLC18A2 DHX15 ATF5 TNFRSF19 ZFYVE28 GALNT11 MDH1B WIPI1 TMEM100 PCDH20 SHKBP1 CYP51A1 CFAP96 KCNJ4 AK3 PRDM12 MPP3 TEDC2 TP73 FBN1 HAND2 CCDC13 GSTM1 ARSD CSRP1 KIF18B AKR1C3 ICA1L PALM GUCY1B1 BAZ2B GIMAP5 HOXD3 SLC35F1 MYH9 BMP3 ST8SIA5 SLCO2A1 CLSTN2 PARP8 MBNL1 OCIAD2 EFEMP2 RALGPS1 ALDH2 NOVA2 RAB3IP CPLX2 ALG3 PLD2 CD47 SLC16A4 APLN PIP4K2C LDB2 KNDC1 SHANK1 DOCK10 ABI2 CBS TMEM74B VRK2 CBLN1 CFAP276 COL3A1 BIK GRIN1 RGS10 JAKMIP2 MYO15B BAK1 RAB11FIP3 LTBP4 GSDMD PPP2R5B CLK2 FMN2 CLCN5 H2AC17 TTYH1 MFAP2 MYL12A IL33 ATP6V0E2 TMEM39A PAPOLG ANXA4 FHIT C8orf82 BEND7 CYGB SGTB MFAP4 KCNE1 GDF10 SIX4 HACD3 CALHM2 HLF ENTREP1 CENPV C6orf52 RECQL4 MATN2 TOX3 SLC39A4 CHRNA4 FBXO44 TUBB2B TGFBR2 BSG DPP6 RWDD3 VIPR2 STK39 IFITM3 CBFA2T3 FAM124A SIPA1L1 DNAJB2 MSMO1 TCERG1L C4orf46 WWP2 GPR153 LSAMP ST6GALNAC5 RFX2 TNIP2 TF CFAP90 LGALS1 SEMA3F SLC18B1 KLF5 SLC41A1 HS3ST4 CMBL S100A4 CYBA PLEKHG5 RRM2B FLVCR2 GPRASP1 ICAM2 RAB40B BCL2 ADGRV1 FXYD6 KLF2 C14orf132 STAT5A IFI30 SLC39A13 FGL2 PDK4 TENM2 SLC22A31 TENT5A GAP43 DNAJC6 LMNA MARK1 PARM1 SPNS2 TMEM240 CLBA1 ANGPTL2 TRABD2A GSK3B CLSPN DPAGT1 ARHGEF17 NKAIN1 PPM1H NELL1 C1S TROAP MT3 CSPG5 ITGA5 GSDME ARMCX6 MSN MAPRE3 PDLIM3 GRIK3 TTC9 CERS4 TBC1D10A CRYL1 SAV1 SPATA20 EMCN HIGD1A ESYT1 NME5 TANC2 TLX1 MCRIP2 PLPP4 COL8A2 SCOC FAM221A GPR132 FAP ATF3 CDR2 ARHGEF9 SRRM3 FAS TNFRSF14 TPPP HOXD9 SOX5 CTSH ANXA7 RASGEF1C PLS3 MFSD2A PCGF5 SEMA3G PKN2 APLNR TBX15 FOXO3B ZDHHC23 ANXA2 SLC7A11 TNK2 KHDRBS2 TPBGL GAREM1 CDC42EP5 SPOCK1 SOX1 LYZ CSMD1 ZDHHC14 ZIC2 CPED1 AQP1 STK11 PCP4 MSI2 GLIS3 TAFA5 DZIP1L JPH3 EPOP PHYHIPL VSTM2L CADM4 BSCL2 SHC2 SLC35D3 TMEM255A IRX1 HTRA1 GRIA1 BZW2 STX1A USP46 CDKN1A ABCD3 GYG1 GALNT16 SCD CHKA SREBF2 IQGAP2 CDHR3 AP5B1 SPIRE2 STMN3 SRGAP3 EPB41L4A SPSB4 SLC25A29 MACROH2A2 NOTCH4 PTPRN2 GSTM3 LIPG ATP8B1 TBX18 PITPNA FLRT1 ZBTB42 TMEM132C ABCA3 SIX2 GYG2 SREBF1 PLAC9 EBF3 SPINK8 FAM131B PDGFB CDC42EP3 MYO1D FN1 GNAO1 NTM CA13 ATP10D TMEM59L STOM VSTM2B MMRN2 MIMS2 NCOA1 WNK2 SFXN3 PKIB INSIG1 ADAP1 SDC3 PCSK1N BMPR2 PLA2G4A REEP1 RNF207 MAPRE2 SYT4 RHOC TTYH2 HOXC5 LRRN1 ZDHHC3 RAMP1 FUCA1 FCGRT EDNRA GPER1 DDX25 LHX2 RNF43 ESPN CCDC77 WDR17 ARHGEF4 ZIC4 OMG TIPE3 SFI1 EPB41L5 GRN SOX13 ABHD14A COLGALT2 PIK3IP1 LYPD1 IGSF21 ISM1 ALKAL2 PSTPIP2 EPB41L2 CPPED1 MAP1LC3B F2R RIPOR2 HOXD10 CPNE8 MEGF11 NTS FGFBP3 PLEKHH1 HIGD1B TCEAL2 ZIC5 CFAP126 SSX2IP SLC7A8 THBS1 CDC42EP1 B3GALT1 DCTN4 FCGR2A HINT3 ACE ENHO CYP1B1 ALDH1A3 CAMSAP3 SLC10A3 GALNT13 SLC25A18 HES6 TEAD2 PGM5 LGALS8 MROH6 TSPAN2 STING1 FZD4 RNF182 CYB561A3 MYO19 DUSP9 ACRBP SVEP1 SNTA1 ICOSLG GRB14 PLAUR TSC22D3 SC5D RGS2 TLNRD1 DNAJC22 HSPBAP1 SPIN4 POLB SCHIP1 NEDD4 TNFAIP8 ZCCHC3 FGFRL1 ITSN2 NMT1 NELL2 CEP170 GOLM1 SLC5A6 SYT7 ARHGDIB GRWD1 PFKFB3 ARHGAP12 IFT81 KCNG2 SCG3 ITPKA SYT12 VKORC1 NAGLU PAK5 AP3B2 CDH10 IL17RB TNFSF9 KIAA1549 FAM219A ZIC3 HDAC10 PCDHGC3 TMCC2 WDR83OS CCNO RASSF9 PDZRN4 ROPN1L SERINC5 GAS7 SAMD5 MDN1 PTN HOXA2 HOXA6 EIF1AY ZMAT1 EMILIN1 HAP1 C3 ONECUT2 LIN7A MDM2 COL15A1 PLD6 NCAM1 ZNF202 UBTD1 S100B SYT6 RGS12 AHR SALL2 PNPLA3 ATP1A2 TMEM170B INPP5K ILDR2 AGER NPR1 CLEC3B FADS2 MAP3K12 MEGF10 HOXA10 HEY2 YIPF2 RCC1 SLC38A11 LRRTM1 CEP57 GSTZ1 CACNA1B DMBX1 SYBU LRP10 DPYSL5 PPP2R2B CYP2D6 AKT1S1 CTXN1 CDRT4 WDR86 MIF HMGCS1 KDM5B CLIP2 SOX2 CHL1 PLOD1 RBP7 GSN SCD5 MLLT11 LRRC3B RPRM TRAF3 SRPK2 SERINC2 NPAS2 ADCYAP1R1 PHLDB2 FAM167B GRIN2A XKR8 TRIM24 AMPH GRIP2 SHC3 MEF2C DNMT3A KCNC4 TMEM108 SYT9 WIPF3 GAS6 TMC4 PLEKHB1 TBC1D30 HHIP HYDIN MBIP ENPP1 MRE11 METAP1D LMCD1 SAP25 KLHL2 ZFHX4 HID1 EFR3B ABLIM2 PPM1L PIGP CEP152 ADD2 RBFOX1 SYNPO EPHA5 ZNF536 ANO1 SEC61A2 SORBS3 DYSF BCR PTPMT1 DENND4C LGI1 DLX5 PNMA1 DNAH9 B4GALNT4 SYT2 ENAH B4GALT6 RPL22L1 UTY GPSM3 C9orf72 DBNDD1 AQP4 KDM5D PROCR INSM1 PRICKLE2 ADRA2A HK1 NKX6-2 GAS2L1 NFIB EPDR1 GRIN2C CDK2AP1 PITPNM1 CNPY1 FAM135A PSD3 TMEM98 SMARCD2 EVA1A CTSK CHDH SLC7A10 GADD45A FES SLC45A4 MAOB STAT6 HOXD4 IL13RA1 PODXL2 STC1 ARMCX3 ASTN1 PTF1A DEPDC1B PCDHB11 SCARB1 LYPD6 NPFF SORCS2 NAPRT FLI1 CC2D2A SOD3 ZNF266 KCNIP1 SUN2 RNF208 TRAK2 SH3GL3 PPP1R16A TIMP3 DAB2 GPR173 DLGAP5 FYN IL17RD LSS COBL PLTP PCBP3 VPS37D FABP7 NR4A2 TMOD1 CNMD TRIM9 MYRIP RASGRF1 RIMKLA SLC19A3 CDH22 SCARA3 CRTAC1 CNTN3 NKD2 NUP93 OLFM1 CACYBP CYS1 PLXNC1 CNNM3 SEMA6D PRR16 KIFC2 WDR47 NR2F1 ZIC1 MSI1 TKT FAM20A SORCS3 PHLDB1 CDH4 CRACD CRIP1 COL6A3 ADCY2 FAM167A ZNF785 MYD88 CDCA8 AIFM2 MLXIPL HLTF LRRC8B RAB6B HTR2C SPRN NAP1L3 SLC25A24 KCNK10 HOXA5 AMPD2 NEIL1 VWCE TIAM1 NECTIN3 LTBR NHSL1 PPP1R1A NPY SP5 S100A6 PSAT1 PRR5 LIN7B SHROOM4 HIP1R TRMT9B DIRAS1 MEGF6 LRP4 ZCCHC12 COL9A1 IQGAP3 TNIK SLC25A23 GRIK1 BCAN HLA-DQB1 PYGO1 FANCA BMP7 TRIM47 CLDN15 LDLRAD4 FSD1L TMEM214 EMX2 B4GALT3 HSD3B7 ENPP2 AP1G2 HSD17B11 MSRB3 CFAP184 PSD IFITM2 IGSF3 RAB39B DIPK1C SLIT3 SLC10A4 PRCP GPHN NLGN4X BBC3 RAB9B MMD CTSV PTPRT RPS6KA1 MME DDAH1 TMEM151A HOXC6 BICC1 ELOVL2 CAV1 NTN4 ADCY8 CABP7 CHRAC1 MVP SRSF6 PAQR8 ITGB8 EVA1C COL1A2 CLCN2 ZNF219 LGR4 PYCARD LRP8 ST8SIA1 MAP2 ASPNAT ANKH SHF FBLN5 DLX6 PALM2AKAP2 AGPAT3 TMTC1 PCDHGC4 PPFIBP1 MORC4 SLC1A2 INA BMERB1 C15orf61 PTPN18 CYYR1 FADS1 ODAD2 ASCL2 IQGAP1 PCBP4 SNN HSF4 HOXA3 ALG12 GLT8D2 C2CD2 KCNQ2 RTN4RL2 AJAP1 ZFP36L1 TNS1 PCDH18 CALB1 MAP2K1 TFB1M SLC35D1 SCAMP5 B2M HLA-DPB1 GSX1 TRPC1 SLC6A6 COBLL1 YWHAG FST ROBO3 SLC38A7 HRH3 AGTPBP1 TCOF1 LMO3 ATP1B2 FURIN SCN4B CADPS ADGRB2 DOC2B HOXB3 TMEM51 LPIN2 BMPR1B SQLE ZBTB46 MASP1 MMP25 KAT2B CSMD2 LHX4 LXN IL32 PDLIM1 IMPDH2 FAM171A2 EYA4 SLC25A12 ADORA3 AHNAK2 KLHL42 KDELR2 HLA-DPA1 SCAMP1 JUP PYGB VEGFC TRANK1 COL4A5 DENND2A TTC31 EFHD1 HS6ST2 ADCY5 HOXC8 MTMR11 FIBCD1 LOX ASL CSGALNACT1 PHACTR1 MAOA C1orf94 ALDH3A2 RYR3 PIK3R2 MAPK11 APOL3 P3H1 APLP1 VAT1 RAMP3 ZNF670 FZD3 TRIM36 TAGLN2 CASZ1 HOXD8 MARVELD1 FLRT2 FAM114A1 CIAO2A DEPTOR POLE2 RCN1 DAAM1 KIF22 HOXB5 STON2 ACOT7 CNTFR HS6ST1 ENTPD3 ADGRL1 NIPAL3 TUBA1C SPATA13 NDRG4 LFNG TMEM38A CLDN5 MYCN HSD17B12 DISP3 LEPR SHISA7 ARL6IP5 CXXC5 RAB33A C1QL4 PNMA2 PPDPF ACOX2 BDH2 CBLN4 GRIN2D GMPR GLB1L2 ZFY SYT1 PTPRM WSCD1 ZNF292 ENG INPP5F TUBB2A PDPN SEMA7A PLVAP RNF24 TOE1 PARD6A SRPRA FUNDC1 CD52 DYNLRB2 CAVIN3 DTX1 C7 ADAM15 AKT3 RMI2 BCAR3 PBX2 TRAF5 EDN1 CAMK2N2 RBFOX3 AFAP1L2 NINJ1 PTPRD DEPP1 FBXO2 VGF ZNF560 PRRT4 HOXC13 PCDH10 HABP4 ETS1 MAPT CCDC34 ERAP1 CACNG4 AGRN RUNX2 DDX10 WLS CPEB2 SNAI2 FREM2 EVA1B LINGO1 EN2 FAM78A COMP WDR12 PON2 KCTD13 PLD5 NODAL CREB3L2 PPFIBP2 ZHX1 PLAAT1 EFNA4 RFTN2 SYNGR1 NICOL1 METTL1 ABCA7 BTBD19 NFKBIZ MXRA8 ELAVL2 SH3BGRL2 MGAT5B CBX6 FAM153A APP HOXB8 SLC25A4 PREX1 GALNTL6 E2F4 DPYSL4 SFRP1 TRIM67 SCRN1 BST2 FAM199X ADRA2C NDRG2 FOXO6 CHRNE GPX3 ARNT2 RPS6KA4 SHC1 UBD C1orf122 PSEN2 NACC2 SEC11C ZMYND11 SLCO4A1 EEF1AKMT3 AFDN ZEB1 MAP1B MTSS2 DNASE1L1 DENND5B TGS1 ANKRD18A GCA PLK2 GATM SLC25A42 AGPAT5 RFX3 BOK PHLDA3 SUGT1 ITM2C ITIH5 OSBPL9 FAAH CYTL1 MEOX2 ATP2B3 GXYLT1 LRIG3 NECAP2 EMP1 NANOS1 B4GALT1 SLAIN1 GGACT RHOG IRX5 ARHGAP5 GRIA3 LRRC20 ETNPPL EHD2 RBP1 GCDH SPTLC3 ANO8 GABRA5 ETHE1 RHOJ PRMT8 SRCIN1 ACAP2 KIF3A OSR1 CNIH2 THSD7A ABR FSCN2 PRR15 PCOLCE DKK2 PIGX CHPT1 PPP1CB HES2 ID3 METAP1 EPB41 NANS BRINP3 LAMB2 BEND4 LAMA5 FIBIN APBA2 SPOCK2 GKAP1 RSU1 RARG CLMP ACVR1 SLC49A4 FOXL2 CCDC149 RPS10-NUDT3 EMID1 MBNL3 SERP2 SNAP91 GIMAP4 SMPD3 PID1 CHRNA3 SPAG8 MTHFS HOXA7 VAV2 ZSCAN1 DRAXIN LYAR COL6A2 HES5 RASSF5 FAM174C CYP26B1 UBA7 HOXC9 NEIL2 SKAP2 IRF7 TEX9 SPATA18 OSBPL1A DOCK9 TXNDC5 FKRP SLC24A3 CHRM3 FAM81B FCGBP MOB3C PCNX2 ZNF676 NAB2 ITFG2 RASL11B F12 HAS3 SYNDIG1 NKAIN4 SESN2 HCLS1 NDEL1 RAB29 NFATC2IP RFX7 TNFRSF1A HBQ1 NIPA1 MFGE8 ABAT GPX8 SFMBT2 SYT11 C6orf118 CBLN2 PRXL2A EIF4EBP3 APOBEC3F PRDM8 STMN1 NLGN3 POU3F2 CD70 FAM135B SALL3 ARRDC2 TNFAIP2 FN3K CREB3L4 ALDH5A1 RRAGD C1RL RHPN1 CADM1 SH3D19 NOTCH1 STOX2 GPSM2 WDR46 GALNT14 POU2AF3 TGIF1 PAK1 PPIL6 TRIM2 ABHD12 ADGRA3 TMEM138 ZDHHC9 ROBO2 HOXC12 REXO2 CKB SYNPR FOXJ1 PLD1 TRIM38 ARHGEF37 COL13A1 PM20D2 TMEM145 CYB561 THOC6 RNF212 HOPX ZDHHC11B NAT14 RHBDL3 CX3CL1 TMEM221 CPE GASK1B NT5M PAX3 THY1 ZFYVE19 CLK1 NPAS1 C1QL1 NCALD ACTA2 NPDC1 BLMH SRI CTNND2 FKBP1B CHD5 ABCA1 FASN DGKE UTF1 DYRK3 TMEM45A MESP1 BCAT2 TMEM119 SARDH C21orf91 PTHLH TPRN FOLH1 MPDZ OLFM2 APLP2 CLCN3 REEP2 ANXA1 CIPC CELSR1 TCF24 DNAH11 FGF12 TMBIM1 LMX1B PDE2A SVIL LRRC26 PARVA CHEK1 ANOS1 SRPRB SPP1 DHCR7 SGCE TFAP2C STK32C EML1 KIF21A IFRD2 KIF26B DPYD NR1D1 SOX21 USP43 GPRC5B DPP7 POLR1C WSB2 SULT4A1 BET1 SGK1 PAPSS2 PNMA8A GPT2 PDCL3 TAMALIN TLE2 SORBS1 EFCAB7 KIF9 TMEM25 LTA4H JAM3 LGALS3 AK5 GAREM2 METRN COCH PRPH ARID5B PAH KCNA1 GMDS DENND6B TACC2 LIMA1 NFATC4 CIMAP3 GABRB3 OLFML2B CAMK2B KCNK12 CRACR2B ADAT1 SLFN11 HSPA4L MYLK MX2 LRRC10B HOXB7 MATCAP2 TRMT112 PAQR4 GIMAP8 BTG3 SLC38A3 RAB34 VWA5B2 MMP9 SRSF12 TMTC4 NCS1 PHLDB3 ABRACL FBLN1 RIT2 CPLX1 UST GPR37 CTDSP1 RUNDC3A ADI1 HOXC10 GRM3 ABCC8 HOXD11 DPYSL2 WASF3 GBP3 MTSS1 F2RL1 ASF1B ERC2 PAQR6 HLX H3C10 RYR2 SULT1A1 BPNT2 PLPP2 NTF3 SOWAHA SLC1A4 OSR2 HSPA12A CDK5R2 ANKS1B AOC3 MCM5 HES4 PHAF1 HCN2 ACSS1 AK4 ENO2 EBF1 KCNN2 LTB4R DBNDD2 MLX EPHB1 CBARP COLEC12 LAPTM4A ACSF2 SORD NAT16 VCAM1 TSPAN11 EPHA3 SPRYD4 TENT5C CYP46A1 ST3GAL5 C14orf119 PNMA8B CCDC40 OPTN GABBR1 SLC16A2 DCLK2 IL17D C19orf25 MICB SPTSSA OLIG1 MAN1A1 FDPS PFN2 ASS1 PLCH1 HNRNPA1L3 DCLK1 ST3GAL1 SLC7A1 TRIM71 ITGB5 CANX EPB41L4B TNFRSF12A MAP3K8 EAF2 PERP LRRN2 DIPK1A TEPSIN KIAA0408 NID2 CCL14 SLC4A4 CHRD RPRML SLC35D2 INKA2 B3GAT1 PRR7 CTDSPL PTPRZ1 IQSEC1 MCC ENTPD2 ACBD5 NHERF1 FUNDC2 SERPINE2 SEC11A APOC2 RCAN3 SLC24A4 MMP17 SNCB HOXB4 CDH5 ARL15 AGTRAP FOXP4 DYNC2I2 PIDD1 WNK4 SYNE2 EPHB4 ABCG1 NADK2 ITPK1 OAF KLHL25 ACHE SNAP23 GSG1L BCAS4 CA10 SLC38A5 SNRPB SYT3 DDX11 PDZD4 SLC39A6 PTX3 HLA-DRA AGAP2 ZSCAN9 FHIP1B WNT7B NGEF CLSTN3 MAST3 KCNH2 CACNA1E RAP1GAP NDP FHL1 ZDHHC22 ASRGL1 CXCR4 INPP5D STC2 VASN NUDT14 ATP6V1G2 COL6A1 HGFAC NRCAM PCDH17 ADAMTS3 TMEM106A ORAI1 HEBP2 GABRD PCDH15 PPFIA4 PRNP TFEB MUC1 TDRKH EME2 ATL1 RAB13 SYT17 DGKG C1R FOXM1 HOXB2 ENTPD7 PCLAF HOXB9 SPACA9 S100A13 ANKRD40 RASSF10 POSTN PAX1 WNT4 IL6ST LRRC73 ELMOD1 RAP2A LPAR4 TINAGL1 UBASH3B NFATC2 CRB1 GABBR2 FNDC4 MBLAC2 PRRX2 NTRK2 FUT8 HAUS4 AMH COL16A1 HLA-DRB1 MLC1 JAZF1 ENC1 NPTXR PHF10 ADAMTS8 PRKAR1B SOWAHC KIF5C SULF1 GCSH BCL2L12 AVIL SLC1A5 LAMA4 DNAJB5 GALM FOXQ1 STUM DPT FAM13C THEM6 EEF1B2 KIF20A UNC13D HS3ST3A1 RBM24 PRSS23 NDST3 KLF15 NPY1R ACTG1 RASSF2 LDLR HTR2A UACA ADAM19 CIB2 SAMHD1 RAI14 GRIN3B PCDH1 ASTN2 MYL3 NSMF FAM222A GLUL FGF3 PLEKHA4 G6PD CNIH3 ADAMTSL1 GJA5 DPEP1 PGBD5 HMGN3 MAGT1 EXOG KCND3 PCDHB10 BNIP3 PAAF1 NCKAP5L NET1 CRTAP DAG1 WHRN CLDN1 SLC1A3 ZMAT4 SDK1 PTCHD1 OTUD7A EPHB6 WIPF1 POGLUT2 NREP BEX4 TUBB6 FRMPD3 EFCC1 FNBP1L RASL10A HAPLN2 SF3B3 MAP6 TNFRSF25 TMEM216 CASP7 PLEKHG4 PLCD4 PXK VTA1 C11orf24 NOXA1 SERPINH1 TMEM109 DDOST LYNX1 IPO4 NKX2-2 CLIC1 TRIP6 TIMP1 KCNC3 GJA4 DDR1 KCNC1 EZR ABCG2 GPRIN1 ACTN2 FKBP7 APOBEC3D SERTAD3 ZDHHC8 NRXN3 PMM2 MECOM MAMLD1 GAD1 ABCA5 TVP23C CFH CDK17 CPNE2 BAIAP3 ENTREP3 ELN ZBTB47 FAM111A A1BG SAMTOR H6PD CDH23 SEC24D CD44 BEX2 CANT1 MAPK8IP2 CRIP3 P3H4 RAC2 BICDL1 RTN4 LMNTD2 EEPD1 FRRS1 KIAA1549L SNAP25 LSP1 DYNLT2B COL5A2 FUT4 C1QTNF1 GBE1 GNG4 GYPC WWC1 CPNE1 LRRC75A EFS TLCD1 FBN2 GNG7 CRLF1 PLCG2 TMEM204 DPY19L1 REC8 HIPK2 LMO1 RFX4 AMER2 SPRY4 HES3 ECM2 KCNH3 CDC26 EXOSC5 KIF1B MMP19 MAPK8IP1 ADGRA1 CDK3 ACAT1 RAC3 MAEL RBM38 ARK2C TDRD7 TES HSD11B2 COL9A2 NRG3 WNT6 FOXL2NB NNAT DNER IMPA2 SBK1 NKIRAS1 TUBA4A SLC47A1 TK1 TBX2 ZNF680 KIF1A SLC25A33 KISS1R GGT7 CNN2 TM7SF2 TRIP10 AMMECR1 BEX1 ATP2B2 LCA5 FBLIM1 PCK2 HOXA1 SIMC1 C1orf115 ARHGEF19 FEZ1 TSPAN7 OGN RPS4Y1 NOTUM TDG RADX MMD2 NIP7 GRID2 PACC1 CXXC4 FLII RNF125 LINGO2 HEBP1 BEGAIN EIF2AK4 SNTG1 CACNB3 RADIL BTN3A1 DHCR24 DNAJC5G COL1A1 ATP8B2 AFMID SLC4A11 GADD45G NTSR1 NDNF CRIP2 SLC7A5 HEY1 INTU LAMC1 KCNG1 HOXC4 SEC31A TOM1L1 CMPK1 SGCB FAM169A MCM3 CXCL14 ZNRF3 SOX8 PCGF1 NLRP1 CORO1C TRIL TGFB1I1 SGTA STK3 MGST1 CFAP65 EFNA3 CYFIP2 IGFBP6 OLIG2 SLC7A2 JAG2 PAPLN MYADM ACKR3 FAM131A HELLS FOXF2 PDE8B GPC6 GCNT2 UNC5A FRMD6 TRIM54 ANKRD6 SUSD4 CHSY3 BET1L GRINA SDHD RAB9A MAP6D1 CELSR2 SHH CCDC88C PHETA2 RGMA RGS20 IDI1 BRSK2 USP9Y DDX3Y RASGEF1A KCNQ3 INSYN2A ITGB7 POLD1 ADAM23 PROM1 GDF6 RBFOX2 PEG10 SHANK2 HS3ST2 LAMA1 TLL2 TMEM132B RAP1GDS1 PIAS3 MICA HOXA9 MVD NEUROG2 CCSAP PIERCE1 PIM2 CORO2B SP9 EMX1 BIN1 INSYN1 ASPN CCDC85C NABP1 COL8A1 PITX2 ARSL ARC NLGN2 NME3 LPL RFLNB HDHD3 DSE FBXL16 CAMKK1 PCDHB9 NUDT16 SLC38A1 WNT9A CCS ECHDC2 CALCRL SELENOP CLU POU3F3 POLR3G SLC35F2 RHPN2 CCDC69 AKR1A1 SPX SLCO2B1 DBI KCNA6 NRIP2 SPTBN2 SPIRE1 GLG1 ENTPD4 ABCA2 PXYLP1 PPP1R1B GBX2 IFIT5 TMEM35B SLC16A14 ZBTB18 HOXA11 HSPA2 NHLRC4 MRAS RGS5 SMAD6 GLYCTK HAGHL LRRC7 DMD FRRS1L DIO3 GABRE AHCYL2 PHKA1 RERGL AGBL5 TRIM21 SEZ6L NPAS3 MBOAT1 LY6H APOC1 TMEM200C POLR1H SOX3 SPARCL1 C17orf67 PCDHGC5 CRMP1 GALR1 KIRREL2 MGP LAMP5 HAUS7 KAZN RAI2 NAAA LRRC4B S100A11 HECW1 CNPY4 PLCE1 EPHA2 GPM6A SYNJ2BP RTKN NID1 TMEM178B RELN FNBP1 SNCA VCL MN1 SLC29A4 LNX2 TBC1D4 ATRNL1 GFPT2 BGN GFAP SVIP KLC1 RPP25 RAB18 MKRN3 SLC6A1 TFRC ID4 RIC3 JAKMIP1 ATP1A1 GYS1 ERICH2 RBM7 SP100 MXRA5 CECR2 RIOK1 CAMSAP1 CDC42EP4 TUB PPM1J LRP2 TNN FBXO41
Column: CJP2-8-217-s007.xlsx-Sign_Genes_P0_05_F1_5_I5-Unnamed_1

Paper: PMC8977275 (part 1 of 2)
